Source: Rummagene, which extracts columns of genes from supplementary tables. Genes are given as human symbols even where the study used another organism, and not in the table's order.

Genes (11): BBS9, C12orf57, C2, C3, C4A, C5, C6, C7, C9, PLAC8, SUPT20H
Column: sciadv.abm8783.nxml--Unnamed_0

Paper: PMC9616497
